Source: Rummagene, which extracts columns of genes from supplementary tables. Genes are given as human symbols even where the study used another organism, and not in the table's order.

Genes (27): ABCA1 ACE ADIPOQ ADRB1 AKR1B1 ALDH2 ALOX12 APOB CCL5 CETP CFH CNDP1 DDAH1 ENPP1 FTO GLUL HSPA1B KIF6 LIPC MGP MMP9 MTHFR MTNR1B PON1 SOD1 SOD3 VDR
Column: 43856_2023_429_MOESM4_ESM.xlsx-ST6-Unnamed_7

Paper: PMC10803333
